Source: Rummagene, which extracts columns of genes from supplementary tables. Genes are given as human symbols even where the study used another organism, and not in the table's order.

Genes (57): CCN1 RNASE2 MTMR9 EMP1 MRC2 LPP BMP8B DKK3 SPP1 CAV1 TNC S100A10 CAV2 DACT1 EMX2 HYAL1 ITGA5 AKAP12 HOXD1 NDEL1 ACTN1 GBE1 MMP10 TPM1 FSTL3 TLN2 HES1 MAPK7 CTDSP2 L3MBTL1 COL5A3 WFDC1 INSIG2 CAMK1D PPL EGR1 CALM1 LMNA ECM1 ANGPTL4 TGFB1I1 SPOCK1 ELF3 NDUFS4 CRISPLD2 MCAM STMN2 WDR6 EHD2 TAC1 PMP22 SRPX2 TRIO TAOK1 SERPINE1 GLI1 THBS3
Column: v1.xml-Table_1-Symbol

Genes (66): CHIT1 LSP1 PSTPIP2 GPR18 CD74 CFLAR ACP2 SP110 RASSF2 PHTF1 GPR65 STAT1 CXCL11 BIRC3 MTCP1 SELL FASN CEACAM21 IL7R CTSC IKZF1 PRF1 IL23A IRF1 CCL8 EMP3 PLEK UBE2L6 SNX10 IRF8 NBN FASLG LPXN IRF2 MECP2 SP140 CXCL10 CORO1A ENTPD1 PNOC WIPF1 CLEC7A ITK PTPRC GYPC CLPTM1 SLAMF8 TYK2 PSAP NKG7 AIM2 VCAM1 GZMH BMAL2 SLC7A7 PTGER4 ADAM23 NSD2 FUT7 NCKAP1L ICAM3 ITGAL MEN1 SELPLG LCK CXCR6
Column: v1.xml-Table_2-Symbol

Paper: PMC4133775
